Paper: PMC7923508
Source: Rummagene, which extracts columns of genes from supplementary tables. Genes are given as human symbols even where the study used another organism, and not in the table's order.

Column: 12920_2021_Article_902.nxml--Unnamed_5
Caption: (26/240) were found to have pathogenic variants with twenty-four different variants in 6 genes (COL3A**1**)  Comparison of clinical characteristics, research variant identified, and CLIA laboratory confirmatory genetic test resultsResearch gene identifiedPRKG1SMAD3FBN1COL3A1LOXTGFBR2
Genes (6): COL3A1, FBN1, LOX, PRKG1, SMAD3, TGFBR2
